Paper: PMC10058816
Source: Rummagene, which extracts columns of genes from supplementary tables. Genes are given as human symbols even where the study used another organism, and not in the table's order.

Column: insects-14-00232.nxml--Segments
Caption: B. breviceps and B. terrestris, F1 in B. flavescens, and F9 in B. terrestris (**Table 2**)  The mean length of each flagellomere in the same caste and species of four Bumblebee species (μm ± SE)F1F2F3F4F5F6F7F8F9F10F11
Genes (9): F11 F10 F3 F8 F5 F9 F7 ATP5PF F2
